Paper: PMC8542085 (part 5 of 5)
Gene lists read by software from the paper's tables and supplementary files (Rummagene). Names were converted to human gene symbols, whatever the organism studied; row order is not kept.

Column: cir-144-1409-s002.xlsx-2E_Data_source_SupFigIIIC_Fig2I-Unnamed_17
Genes (169): ADAMTS9, ADGRG6, ADNP2, AKAP12, AKR1E2, ALDH18A1, AMACR, AMHR2, ANKRD36, ANKRD7, ANPEP, ARAP2, ASPM, ATP13A4, ATP13A5, ATP2C1, BAZ1A, BTG1, C1orf54, C2orf69, CACYBP, CBR1, CCDC112, CCDC18, CCN2, CD1D, CDC20, CDC25A, CDKN2AIP, CEBPG, CELSR3, CENPN, CENPO, CERS1, CETP, CFAP161, CHMP4A, CLDN10, CMTM3, CNTF, COA6, COL11A1, COMMD8, CXCR4, CYRIA, DDIT4, DDX21, DEPDC7, DIAPH3, DUSP6, DZIP3, E2F3, EIF5, EIF6, EME1, ENAM, ENC1, ENPP5, EPS8, ERC2, ERMAP, FAM169A, FAR2, FBN1, FES, FIG4, FMO4, FYRD1, GNA14, GNAI3, GSPT2, H2BC9, HDX, HMMR, IL1A, ING2, IRAG2, KCNT2, KIFAP3, KLHL15, KRCC1, LCMT2, LGALSL, LMNB1, LRRC17, LRRCC1, LYVE1, MAP10, MAP1B, MEOX1, MNS1, MPHOSPH6, MRPL17, MRPL9, MYD88, NCAPG, NCF4, NGRN, NT5C2, PAMR1, PBDC1, PCDH9, PDK3, PEX3, PFN4, PGBD4, PLAAT1, PLK4, PPIL4, PRG4, PRPS2, PYCR1, RABIF, RANBP6, RAPH1, RASSF9, RECQL4, RHOU, RIOK1, RNF112, RNF19A, RNFT1, ROBO3, RPAP3, RPL17, SACS, SC5D, SCFD2, SDR42E1, SERPINB9, SF3B4, SF3B6, SIGLEC9, SLC24A5, SLX4IP, SMC2, SPIN3, SPIN4, SPINK5, STAB2, STN1, SULF2, TDRD7, THBS3, TMCC2, TMEM139, TOPORS, TRAF4, TRPC1, TTC33, TTK, TUBB2A, UACA, UBQLN2, USPL1, UTP3, WIPF3, YWHAH, YY2, ZBTB1, ZBTB2, ZBTB9, ZFP69B, ZNF222, ZNF311, ZNF334, ZNF449, ZNF597, ZNF732

Column: cir-144-1409-s002.xlsx-2E_Data_source_SupFigIIIC_Fig2I-Unnamed_19
Genes (5): AGPAT1, CDK3, EIF2AK3, GLI1, PAMR1

Column: cir-144-1409-s002.xlsx-2E_Data_source_SupFigIIIC_Fig2I-Unnamed_20
Genes (548): AARSD1, ACSL1, ACSL6, ACTR3C, ACYP2, ADAM29, ADAMTS7, ADIPOQ, ADM2, ADRA1A, ADRB1, AGXT, AICDA, AIMP2, AIPL1, AKAP17A, AKR1B10, AKR1D1, ALOX15, ALS2CL, AMER2, AMER3, ANKRD62, ANKS4B, ANKUB1, AOPEP, APOBEC3A, AR, ART3, ASB10, ASB18, ASIC4, ASMT, ASMTL, ASZ1, ATP6V0D2, AZU1, B3GAT1, B3GAT2, B3GNT6, BARX2, BCL6, BEND2, BHLHE40, BHMT, BHMT2, BOLA3, BPIFB1, BSG, BSND, C12orf71, C1orf210, C20orf144, C2CD4A, C6orf132, C8orf34, CA1, CA13, CA3, CA6, CASP14, CATIP, CATSPERB, CCBE1, CCDC62, CCN5, CD302, CD36, CD99, CDH13, CDH15, CDHR4, CEACAM19, CEACAM5, CFAP107, CFAP74, CFAP97D1, CFHR1, CHCHD10, CHGB, CHP2, CHRNA4, CIBAR2, CLDN19, CLDN6, CLEC3A, CLEC4C, CLEC4E, CLIP4, CLSTN2, CLUH, CNGB1, COL28A1, COMP, COQ10A, COQ8A, COX17, COX6A2, CPNE5, CRACR2A, CRTAM, CRX, CSF2RA, CSTL1, CTRC, CTSD, CXCL14, CYLC2, CYP2A6, CYP2B6, CYP2C9, CYP2F1, CYP4A22, CYP4B1, CYP4F11, CYP4F8, CYP4V2, DAPK2, DAPP1, DENND2B, DES, DHRS2, DHRSX, DMBX1, DNAJC5B, DOCK3, DRAXIN, DSG3, DUSP1, DYDC1, DYDC2, DYNAP, EFCAB12, EGFL8, ELF5, EPHA10, ERN2, EXD1, EXPH5, FAAP24, FADS6, FAM174B, FAM180A, FAM221B, FAM47E-STBD1, FAM9A, FAM9B, FAT2, FBXL8, FCAR, FFAR4, FGF22, FHAD1, FITM2, FLRT1, FMC1-LUC7L2, FPR2, FRK, FRMPD2, FSTL4, FUT6, FZD5, G6PC1, GAB3, GALNT15, GALNT16, GARIN1A, GBP6, GBX1, GCOM1, GDA, GDAP1L1, GIMAP5, GIPC2, GLB1L3, GLIPR1L1, GLRA3, GNGT1, GNLY, GOLGA6L4, GP2, GPHRB, GPR12, GRAMD1B, GRHL1, GRIP2, GRM4, GRM8, GSDMA, GSDMC, GTPBP6, H3C4, H3C6, HAMP, HAP1, HECW1, HES2, HHLA1, HHLA2, HLF, HOATZ, HOMER2, HOXA6, HOXB13, HOXB7, HR, HRG, HSD17B3, HSPA1A, HSPB7, HSPB8, HTN1, HTN3, HTR3B, HYI, IAPP, IFI27, IGFL2, IGFL4, IL10, IL17RA, IL1RAP, IL23R, IL3RA, IL6R, INAVA, INHA, INPP5J, INSYN1, IRGM, ITGB6, ITIH3, ITPK1, IZUMO2, JMJD7-PLA2G4B, KCNB1, KCNC2, KCND3, KCNIP1, KCNIP2, KCNJ3, KIAA0513, KIF19, KIFC3, KLF9, KLHL23, KLK10, KLK11, KLK2, KLK7, KLRD1, KLRK1, KRTAP9-6, LCN15, LCNL1, LGR6, LGSN, LHFPL5, LILRB3, LIMS3, LINGO4, LIPC, LMNTD1, LMOD2, LPO, LRG1, LYNX1, MAB21L4, MACROD1, MAFG, MAGEA10, MAGEB10, MALL, MAPT, MATK, MAZ, MB, MBP, MC2R, MCHR2, MCRIP2, MEFV, MET, MGST1, MICOS13, MIOX, MIPOL1, MLXIPL, MOB4, MOGAT3, MPP2, MPZL3, MRPS24, MS4A10, MSH5, MSMB, MUC21, MYCBP, MYH14, MYL10, MYOM2, MYOM3, NANOGNB, NANOGP8, NAPA, NBL1, NBPF14, NDUFB7, NDUFS8, NECTIN4, NLRP11, NLRP8, NOS1, NOTO, NPC1L1, NPFFR1, NPY1R, NR1D1, NR4A1, NRSN1, NT5C1A, NTNG2, NUDT3, NUTM2F, ONECUT3, OR11A1, OR7A5, OR8S1, OTUD6A, P2RY8, PAEP, PALMD, PAQR9, PARVB, PCDH11Y, PCDHGA12, PCDHGA4, PCDHGA9, PCDHGB4, PCDHGC4, PCOLCE2, PCSK2, PDE11A, PDE1C, PDE7B, PDILT, PDP1, PDZD7, PEBP4, PGR, PHKG1, PIGR, PIWIL3, PKD1L2, PLA2G2C, PLA2G2D, PLA2G4B, PLA2G4D, PLA2G4E, PLCXD1, PLEKHF1, PLG, PLIN4, PLPP3, PM20D1, PNLIPRP1, PODNL1, POTEC, POU2AF1, POU2F3, PPFIBP1, PPIAL4G, PPP1R17, PPP2R3B, PRMT8, PRODH, PRR23A, PRR23C, PRR27, PSG2, PSG5, PTCD1, PTPRE, PTPRQ, PTPRU, PYCR3, RAB11FIP4, RASAL1, RASSF6, RAX2, RD3, REDIC1, RETSAT, RGPD5, RGR, RHBG, RHOD, RHOF, RIC3, RIMS1, RIPPLY3, RNF157, RNF223, RORC, RPH3A, RPS6KL1, RTBDN, RTEL1, SAA2, SACK1A, SAG, SCGB1C1, SCLY, SCNN1A, SCPEP1, SDC4, SDS, SEC14L6, SEPTIN14, SERPINB10, SERPINF1, SGCD, SGCG, SH2D6, SH3KBP1, SHANK2, SHISA9, SHOX, SIAH3, SLA2, SLC10A2, SLC13A5, SLC15A1, SLC16A7, SLC1A6, SLC22A11, SLC22A25, SLC22A5, SLC22A9, SLC25A6, SLC26A9, SLC28A2, SLC30A8, SLC44A4, SLC52A3, SLC5A5, SLC6A11, SLC6A14, SLC7A11, SLCO5A1, SMCO4, SPAG6, SPATA31C1, SPATA32, SPOCD1, SPP2, SPTBN4, SRARP, SRRM3, SRRM4, SRRM5, SSX2B, SSX5, ST18, STAC2, STEAP2, SULT1A3, SULT1C2, SULT2A1, SULT2B1, SV2B, SVOP, SYCP1, SYCP3, SYPL2, SYT12, SYT5, SYT7, SYT8, TARM1, TAT, TBC1D3C, TBC1D3G, TCAP, TCERG1L, TENM2, TERB2, TEX101, TEX11, TEX35, THRB, TINAGL1, TINCR, TKT, TLCD3B, TLR3, TM4SF19, TMC2, TMCO2, TMEM143, TMEM169, TMEM182, TMEM212, TMEM239, TMEM52B, TMIGD2, TMPRSS11B, TMPRSS2, TNFRSF11B, TNFSF14, TNIP3, TPGS1, TPPP, TPRX1, TRIM7, TRIML2, TRPM6, TRPM8, TSPAN19, TTC16, TTC22, TTC6, TYRP1, UBE2D1, UGT1A8, UGT2A1, UGT2B15, UQCRB, VAMP7, VRTN, VWA5B1, WFDC11, WFDC8, WNT7A, WNT7B, XAGE5, XKR9, ZBED1, ZC3H11D, ZFP42, ZG16, ZIM3, ZMAT5, ZNF26, ZNF716, ZNF787, ZNF80, ZPBP

Column: cir-144-1409-s002.xlsx-2E_Data_source_SupFigIIIC_Fig2I-Unnamed_22
Genes (49): ART3, CA1, CDH13, CEACAM19, CFAP97D1, CLEC4E, COL28A1, CYP4V2, DAPK2, DENND2B, DOCK3, FAM174B, FCAR, FITM2, GRAMD1B, HAMP, HES2, HLF, HSPB8, KCNIP1, LINGO4, MAFG, MGST1, MOGAT3, MS4A10, NR4A1, PDE1C, PDP1, PEBP4, PLPP3, PM20D1, PPFIBP1, RORC, SDC4, SH3KBP1, SLC26A9, SLC6A14, SMCO4, SRRM4, SSX2B, SYPL2, TENM2, TERB2, TINAGL1, TMEM143, TMPRSS2, UGT2B15, WNT7A, ZIM3

Column: cir-144-1409-s002.xlsx-2E_Data_source_SupFigIIIC_Fig2I-Unnamed_24
Genes (163): A1CF, ABCB1, ABO, ACOT6, ACSM1, AGAP2, ALDH2, AMOTL1, ANKRD34C, AOX1, AP5B1, ARID5B, ARRDC4, BCAR3, C10orf95, C11orf71, C7orf25, CASTOR1, CATSPERE, CATSPERT, CAVIN2, CBFA2T3, CCL14, CCNI2, CD24, CDC42EP2, CDKN2B, CELF6, CENPS-CORT, CILP, CLEC3B, CNGA4, COL5A3, COX20, CPB2, CPNE8, CSNK2A3, CTAGE1, CYP1B1, CYP27A1, DEXI, DIAPH2, DNAI3, DNAJC28, DPP4, DPT, DPY19L2, EDNRB, EGFLAM, EGFR, EHBP1L1, ELF1, ELL3, ENO4, ERCC6, FABP4, FAM162B, FDX2, FILIP1L, FSHR, FXYD1, GOLGA8T, GPR87, GSTM1, GSTO1, GTF2F2, H1-2, H2AC20, HIRIP3, HSP90AB1, HSPA2, HSPA8, HSPB2, IDI2, IER3, IFNGR2, IFRD1, IL18R1, IQCJ-SCHIP1, ITGA11, ITGBL1, JMY, KCNA2, KCNMA1, LSMEM1, LUM, MAFB, MAP1LC3B2, MCMDC2, METTL23, MIA2, MME, MMP25, MRPL30, MRPL38, MRPS23, MSC, MTCP1, MYZAP, NAT1, NCKAP5, NDUFA13, NOL7, P2RY14, PCDHB5, PLP1, PRH2, PRICKLE2, PTX3, RANBP2, RGS16, RGS5, RGS7BP, RNASE4, RPP25L, S100A11, S100A13, SBDS, SCN3A, SCN4A, SCN4B, SERINC4, SHBG, SHC3, SLC16A9, SLC1A1, SLC31A2, SLC5A4, SLC7A5, SMCO3, SMIM20, SMIM3, SOCS3, SOX9, SPINK6, SRXN1, STC1, STXBP1, SYBU, SYNE3, TAF1L, TAS2R50, TAX1BP3, TBX3, TEC, TIGD6, TMED3, TMEM100, TMEM70, TNC, TRHDE, TRIB1, TRPV1, TSPAN7, TSPEAR, TTC39A, TTLL13, UBB, UCHL3, VSIG10L, ZNF469, ZNF595, ZNF883

Column: cir-144-1409-s002.xlsx-2E_Data_source_SupFigIIIC_Fig2I-Unnamed_25
Genes (17): ARID5B, CASTOR1, CDC42EP2, CPNE8, DPP4, ELF1, ERCC6, HIRIP3, IDI2, NOL7, RPP25L, SCN3A, SMIM20, TAS2R50, TEC, TIGD6, TRIB1

Column: cir-144-1409-s002.xlsx-2E_Data_source_SupFigIIIC_Fig2I-Unnamed_28
Genes (217): AAK1, ABCD2, ABHD1, ABHD2, ABI3BP, ACTA1, ADIRF, AGAP9, AGTR1, AK1, ALDH1A1, ANKRD1, ANKRD2, ANKRD23, APOB, AQP4, AZGP1, B4GALNT1, BDNF, BIRC3, BLM, C12orf56, C1S, C6, CACNA1E, CACNA1H, CACNA2D3, CADM3, CARNS1, CBR3, CCDC110, CCDC80, CDH20, CDH22, CDSN, CES1, CFAP61, CHL1, CHST9, CMC4, COL4A3, COL4A4, CPED1, CPLX3, CREB3L1, CST3, DGKG, DMRTA1, DMTN, DOCK5, DSC1, DSG1, DYNC1I1, DYNC2I1, EHF, EID3, ELFN1, EOGT, EPB41L4B, EYA4, F8, F8A1, FAM78B, FEM1A, FHL1, FHL5, FOXP2, FSIP1, FXN, FYB2, FZD7, GAL3ST3, GJA9, GLDN, GNAO1, GPC5, GPR75, GRB14, GREB1L, GRIK2, GRIN2A, GUCA1C, H3C7, HJV, HPR, HS6ST3, HSPB6, HTATIP2, HTR4, HVCN1, IFITM1, INSRR, IQCJ, IRX5, IRX6, ITIH4, JAKMIP3, KBTBD8, KCNAB2, KCNK1, KCNQ4, KLF10, KLHL31, KLKB1, KRTAP5-1, LITAF, LMAN1L, LPAR5, LRATD1, LRRC52, LRRK2, LRTM1, LRTM3, MAP1A, MAP7, MCF2, MDH1B, MEDAG, METTL24, MFAP3L, MRO, MRPL40, MSTN, MT1E, MT1X, MTTP, MUC3A, MYH7, MYL12A, MYPN, NALCN, NALF2, NAP1L2, NCOR2, NHERF1, NHS, NMUR2, NPTX2, NRG2, NRXN3, NTRK3, NUDT7, NUPR1, OPN4, OR4C45, OR5K1, OSBPL6, PCLO, PCSK6, PDE1A, PDE2A, PDE4A, PDLIM3, PGAM2, PI16, PLA2R1, PLCD4, PLGLB2, PLTP, PLXNB3, PPARG, PPP1R2B, PSME4, PTTG2, PURA, RALYL, RET, RGPD1, RGS11, RGS2, RRP12, S100A1, SACK1B, SAMD12, SAT1, SEC16B, SERPING1, SETD9, SFTPD, SH3RF3, SHISA3, SHTN1, SLC22A15, SLC29A3, SLC2A13, SLC7A2, SLC7A6, SMTNL2, SPDYE2B, SQOR, STPG2, SYNM, TAS2R7, TAS2R8, TENM1, TENT5C, TIGAR, TIGD3, TLR9, TMEM132C, TMEM178B, TMEM273, TRAPPC5, TSLP, TUBA4A, TUBA8, UGT2B4, VAT1L, VTN, VWA3A, YJU2, ZNF208, ZNF536, ZNF658, ZNF680, ZNF727, ZNF91

Column: cir-144-1409-s002.xlsx-2E_Data_source_SupFigIIIC_Fig2I-Unnamed_29
Genes (8): C12orf56, EOGT, FYB2, MT1E, NMUR2, PCLO, SH3RF3, TAS2R8

Column: cir-144-1409-s002.xlsx-2E_Data_source_SupFigIIIC_Fig2I-Unnamed_32
Genes (756): AASS, ABCB6, ABCC4, ABHD12B, ACADL, ACAT2, ACSL4, ACTR5, ADAM12, ADAMTS14, ADAMTS19, ADAMTS2, ADAMTS5, ADAMTS6, ADAMTSL1, ADD2, ADH1A, AEBP1, AGAP6, AGPAT4, AGPAT5, AJUBA, AK5, AKR1A1, ALAS2, ALDH1A2, ANGPTL3, ANKRD36B, ANKRD50, ANKS1B, ANLN, ANXA2, APBA1, APBB2, APCDD1, APLNR, ARAP3, ARF6, ARG2, ARHGAP11A, ARHGAP11B, ARHGAP19, ARHGAP28, ARHGAP29, ARHGAP33, ARHGAP4, ARHGAP42, ARHGEF28, ARL6IP1, ARMCX6, ASAP2, ASTN1, ATAD5, ATP11C, ATP13A3, ATP1B2, ATP2B1, AURKB, B3GNT5, BAMBI, BARD1, BASP1, BBS7, BCL6B, BEX3, BICC1, BIRC5, BMP4, BMP5, BRCA2, BRIP1, BTBD3, BTG3, BUB1, BUB1B, C10orf88, C18orf54, C1QTNF3, C21orf91, C5, C5orf34, C8orf58, CALCRL, CALML4, CAPN9, CASP12, CASP5, CBX2, CCDC102B, CCDC14, CCDC34, CCDC54, CCDC85A, CCDC88A, CCM2L, CCNB1, CCNB2, CCNE2, CCNG1, CCNG2, CDC25B, CDC25C, CDC6, CDC7, CDCA4, CDCA7, CDH11, CDK4, CDKL2, CDKN2D, CDKN3, CDS1, CENPF, CENPI, CENPK, CENPM, CEP120, CEP152, CEP55, CGGBP1, CGNL1, CHEK1, CHST15, CHTF18, CIP2A, CIT, CKAP2, CKAP2L, CLCN5, CLDN18, CLIC1, CLIP3, CLSPN, CMTM1, CMTM6, CNKSR2, CNOT11, CNOT6, CNRIP1, CNTN4, CNTN5, CNTNAP2, COL12A1, COL16A1, COL18A1, COL1A1, COL1A2, COL24A1, COL3A1, COL5A1, COL6A6, COL9A1, COLEC11, COLGALT2, COLQ, CORO2B, CPAP, CRISPLD1, CRYBG3, CSGALNACT2, CSMD1, CSPG5, CSTF2, CSTF3, CTNND2, CUBN, CYP26B1, CYTH2, DACH1, DACT1, DAPK1, DBF4, DBN1, DCC, DCHS1, DCHS2, DCTD, DCUN1D5, DDR1, DDX20, DDX3Y, DEPDC1, DEPDC1B, DGKI, DHCR24, DIPK1A, DIPK2A, DLG4, DLGAP1, DNAJC6, DOCK10, DOCK2, DOK4, DPYSL3, DRC11, DSEL, DSN1, DUSP18, DYNC2H1, DYNLL1, DZIP1, E2F1, ECT2, EDA2R, EDEM2, EEF1A1, EFCAB13, EFNB2, EFNB3, EFS, EMILIN2, EML4, EML6, EMP3, ENOPH1, EPB41L1, EPB41L3, EPB41L4A, EPCAM, EPHA3, EPHA7, EPHB3, ESAM, ESPL1, ETAA1, ETV1, EVC2, EVI2B, EXO1, EZH2, F13A1, FAAH2, FAM111A, FAM111B, FAM171A1, FANCA, FANCD2, FANCE, FANCI, FANCM, FASTKD3, FAT3, FBF1, FBXL22, FBXL7, FERMT1, FEZ2, FGF13, FGF18, FGF2, FIGNL1, FLG2, FLI1, FLRT2, FLRT3, FMNL3, FNDC1, FOLH1, FREM1, FRMD6, FXYD6, FZD1, FZD8, GABRA4, GALNT5, GALNT7, GAS2L3, GASK1A, GCA, GDF6, GEMIN8, GINS1, GINS2, GJA3, GJA4, GLCCI1, GLI2, GLI3, GLIPR2, GNL3, GNRH1, GOPC, GORAB, GPR173, GPR176, GPR63, GPRASP3, GPX7, GPX8, GRID2, GRPEL2, GSKIP, GTSE1, GUCA1B, GUCY1A1, GULP1, GYG2, H1-1, H1-3, H2AX, H2AZ1, H3C12, HAAO, HASPIN, HBG2, HEATR1, HELLS, HENMT1, HEPH, HID1, HJURP, HK2, HMGA2, HMGB2, HMGB3, HPS3, HROB, HSD17B11, HSPA12B, HSPA13, HTRA2, ID4, IGDCC4, IGF2BP1, IGF2BP3, IL16, INPP5F, INSIG2, INSYN2B, INTS6L, IQGAP2, IRF9, ISYNA1, ITGA6, ITGB3, ITLN1, IVNS1ABP, JAK2, JAM3, JPT1, KCNC4, KCNH7, KCNQ5, KCTD12, KCTD15, KDR, KEL, KIAA1549, KIF11, KIF14, KIF15, KIF18A, KIF18B, KIF20B, KIF23, KIF24, KIF2A, KIF4A, KIFC1, KIRREL1, KIT, KLF5, KLHL13, KLHL2, KLHL4, KLHL42, KLHL5, KLRB1, KNL1, KNTC1, LAMB1, LAYN, LBR, LDHA, LGI2, LHFPL2, LIMD2, LIN28B, LMNB2, LOXL3, LPIN2, LRATD2, LRCH1, LRCH2, LRFN4, LRFN5, LRR1, LRRC42, LRRC55, LRRN4, LYSET, MAF, MAML2, MAP2, MAP3K1, MAPK7, MARCHF11, MARCKSL1, MB21D2, MBOAT1, MCM10, MCM2, MCM3, MCM5, MCM6, MDK, MEGF6, MELK, MEST, MEX3A, MID1, MIS18BP1, MKI67, MMP16, MMP2, MMS22L, MND1, MNMIP1, MOXD1, MRE11, MSANTD4, MTA2, MTBP, MTHFD1L, MTMR7, MTMR8, MXRA5, MYBL1, MYCT1, MYH1, MYH10, MYL4, MYL7, MYO10, MYO16, NAB1, NAP1L3, NAPSA, NBPF15, NCAPG2, NCBP2, NCK1, NCK2, NCS1, NDC80, NDST4, NEIL3, NEK3, NES, NEURL1B, NHSL2, NIPSNAP3A, NLGN4Y, NOL4L, NOSTRIN, NOVA1, NPNT, NPPA, NRARP, NRCAM, NREP, NRG3, NRP2, NSUN7, NTMT2, NUF2, NUFIP1, NUP37, NUP62CL, NUSAP1, NYNRIN, OBI1, OGFOD2, OGN, OLFML2B, OSBPL3, OSTF1, P2RX1, P3H2, PABPC1L, PABPC4L, PAGR1, PAPOLB, PAQR3, PAQR6, PARPBP, PCDH12, PCDH17, PCDH18, PCDH20, PCDH7, PDE9A, PDZD11, PEG10, PEG3, PELI2, PEX12, PGAP1, PGM3, PGRMC1, PHF23, PI15, PIEZO2, PIK3R6, PKD2, PLAGL1, PLAUR, PLCB2, PLCE1, PLEKHG1, PLEKHG2, PLEKHG4B, PLOD2, PLSCR1, PLXNA2, PLXND1, PNMA1, PNMA8A, PNPLA1, POC5, POLE4, POLI, POLQ, POPDC1, POSTN, PPAT, PPP1R16B, PPP1R18, PPP2R2B, PPP3R1, PRC1, PRDM8, PRICKLE1, PRIM1, PRIMA1, PRKAR2B, PRKCB, PRKD1, PRKG1, PRLR, PRMT2, PRND, PRPF39, PRRT2, PRSS35, PRTFDC1, PRTG, PTCH2, PTPRD, PTPRZ1, PTTG1, PXDN, PYGL, RAB39A, RAB41, RAB8B, RACGAP1, RAD51AP1, RAD51B, RAI14, RALGPS2, RAN, RAP2A, RAP2B, RASIP1, RASL11B, RASSF2, RBBP8, RBMXL1, RCN3, REC114, REC8, REEP4, RELT, RIPOR2, RMC1, RMI2, RND3, RNF175, RNF32, ROBO1, ROBO2, RPL3, RPS23, RPSA2, RRM2, RTKN2, RTL5, RTN4, RUBCNL, RYBP, S1PR1, SBSPON, SCAND3, SCARA3, SCN9A, SEL1L3, SEMA3A, SEMA3D, SEMA5B, SEPHS2, SEPTIN11, SERPINE2, SESN3, SFRP1, SGO2, SGPL1, SH3GL3, SH3PXD2B, SIPA1L1, SIRPA, SKIL, SLC16A2, SLC26A7, SLC27A3, SLC28A3, SLC2A10, SLC2A3, SLC35F2, SLC45A2, SLC4A1, SLC9A9, SLFN13, SLITRK4, SMC4, SMG8, SMIM15, SMIM43, SNCA, SNRPB, SOCS2, SOCS6, SOX11, SOX5, SOX7, SPAG5, SPARC, SPATA6, SRGAP2, SRGAP2B, SRSF7, ST6GALNAC3, STC2, STIL, STIM2, STMN1, SULF1, SULT1C4, SULT1E1, SUPT3H, SUSD1, SVOPL, SYTL2, SYTL5, TACC3, TAF11, TAF5, TANC2, TBC1D9, TCF19, TCF21, TCIRG1, TDRP, TEAD4, TENM3, TENM4, TESMIN, TET1, TEX30, TGFB1I1, TGFBR1, TGIF1, THSD1, THSD7A, THY1, TIAM1, TICRR, TIMELESS, TLNRD1, TLR2, TM4SF18, TM6SF1, TMEM107, TMEM163, TMEM178A, TMEM87B, TMSB10, TMTC2, TMTC4, TOP6BL, TPX2, TRAF5, TRERF1, TRIM5, TRIM59, TRO, TROAP, TRPC3, TRPC6, TRPM3, TSTD1, TTLL1, TUBB, TWIST1, UBA3, UBA6, UBASH3B, UBE2Q2, UBE2T, UBQLN3, UBR7, UGDH, USP51, USP9Y, VASH1, VCAM1, VCAN, VEPH1, VIPR1, WDHD1, WDR76, WEE1, WNK3, WNT5A, WRN, WT1, XKR5, YEATS2, ZBTB6, ZC3HAV1L, ZDBF2, ZDHHC20, ZFHX4, ZFY, ZGRF1, ZNF185, ZNF214, ZNF217, ZNF22, ZNF300, ZNF367, ZNF385D, ZNF423, ZNF436, ZNF490, ZNF618, ZNF681, ZNF695, ZNF711, ZNF730, ZNF75D, ZNF99, ZSWIM6, ZWILCH, ZWINT, ZXDA

Column: cir-144-1409-s002.xlsx-2E_Data_source_SupFigIIIC_Fig2I-Unnamed_33
Genes (167): AASS, ACAT2, ACSL4, ACTR5, ADD2, AGPAT4, AK5, ANXA2, ARF6, ARHGAP19, ARHGAP29, ARL6IP1, ARMCX6, BEX3, BMP5, BTG3, BUB1B, C10orf88, C21orf91, CALML4, CCDC14, CCDC88A, CCNG1, CDC7, CDCA7, CDK4, CEP120, CGGBP1, CLCN5, CMTM6, CNOT11, CNOT6, CPAP, CSGALNACT2, CSTF3, CTNND2, DCTD, DDX20, DEPDC1, DNAJC6, DRC11, DYNC2H1, EDA2R, EFNB2, EML4, EML6, ENOPH1, EPHB3, ESPL1, ETAA1, EZH2, FAM111B, FANCM, FASTKD3, FEZ2, FLRT2, FMNL3, GABRA4, GCA, GEMIN8, GEN1, GLCCI1, GNL3, GOPC, GPX7, GRPEL2, GUCY1A1, GYG2, HEATR1, HK2, HMGB3, HPS3, HSD17B11, HSPA13, IGF2BP1, IGF2BP3, INPP5F, INTS6L, IVNS1ABP, JPT1, KIF15, KIF23, KLHL13, KLHL42, KLRB1, LHFPL2, LIN28B, LRATD2, LRCH2, LRRC42, MAPK7, MCM3, MCM6, MDK, MEST, MIS18BP1, MMS22L, MNMIP1, MSANTD4, MTMR7, MYL7, NAP1L3, NCBP2, NEK3, NIPSNAP3A, NOL4L, NUP37, OSBPL3, PABPC4L, PAQR3, PCDH17, PEX12, PGAP1, PGM3, PHF23, PLEKHG4B, POC5, POLI, PRC1, PRDM8, PRKCB, PRPF39, RACGAP1, RAI14, RALGPS2, RAN, RASL11B, RBMXL1, RCN3, REEP4, RIPOR2, RTN4, RYBP, S1PR1, SCAND3, SEMA3A, SH3PXD2B, SLC28A3, SMC4, SMG8, SMIM15, SOCS6, SPATA6, SRSF7, SUPT3H, SYTL2, TAF5, TANC2, TBC1D9, TDRP, TENM4, TGIF1, TICRR, TIMELESS, TRO, TRPM3, UBA3, UBA6, UBE2Q2, USP51, WNK3, WRN, ZGRF1, ZNF711, ZNF730, ZSWIM6, ZWILCH

Column: cir-144-1409-s002.xlsx-2E_Data_source_SupFigIIIC_Fig2I-Unnamed_35
Genes (7): CGNL1, CPAP, GLI2, IQGAP2, PPP2R2B, PTCH2, RTKN2

Column: cir-144-1409-s002.xlsx-2E_Data_source_SupFigIIIC_Fig2I-Unnamed_36
Genes (66): ADGRD1, ADH1B, AQP7, ASB15, ATP1A2, CCSER1, CITED4, COX7A1, CPO, CRISPLD2, CRYAB, CRYM, CSDC2, CSGALNACT1, CYP4F12, DUOX2, EFEMP1, EPB41, FAM107A, FER1L6, FLACC1, FLNC, FOS, GABARAPL1, GADD45G, GFOD1, GRXCR2, HMGCS2, HPN, HSF4, IGSF10, IP6K3, ITPRID1, JUNB, LONRF2, MAOA, MAPK4, MLPH, MPP3, MYH6, NCEH1, OTUD1, P2RY2, PCDHGA3, PCDHGB2, PDE3A, PERM1, PFKFB2, PPP1R13L, PTGDS, PTPN3, PXDNL, SBK1, SLC36A2, SLC46A3, SLCO1C1, SOD3, TCF24, TOGARAM2, UBC, UBE2QL1, UBE2U, VEGFD, XIRP2, ZBTB7B, ZNF728
